Paper: PMC11736617
Gene lists read by software from the paper's tables and supplementary files (Rummagene). Names were converted to human gene symbols, whatever the organism studied; row order is not kept.

Column: tlcr-13-12-3303-supplementary.pdf-4-Genes
Genes (30): ABCC2 ADH7 AGTR2 ANKS4B ANXA10 AQP5 ARL14 AZU1 CALCA CDH17 CLDN8 CNTNAP2 CPS1 CRLF1 HMGCS2 HNF4A KLK12 KRT20 KRT23 LGALS4 MAGEC1 MRGPRX3 MYBPC1 OLFM4 PAEP SERPINA3 SYT8 TFF1 UGT2B7 ZMAT4

Column: tlcr-13-12-3303-supplementary.pdf-8-Gene
Genes (27): CALCA CALML3 CLCA2 DSC3 DSG3 GNG4 INSL4 KRT13 KRT14 KRT5 NTS PADI3 PIK3C2G PTHLH PTPRZ1 SPEG SPOCK1 TENM2 UGT1A1 UGT1A10 UGT1A3 UGT1A4 UGT1A5 UGT1A6 UGT1A8 UGT1A9 UPK1B

Column: tlcr-13-12-3303-supplementary.pdf-9-Gene
Genes (22): BNC1 CDH8 CEL CHGA DYNC1I1 HAP1 HOXA13 IVL MAPK4 MMP1 MMP10 MMP11 MPPED2 MRAP2 NRCAM OLFM4 POTEE RAB3B SERPINB13 SERPINB2 SLC5A12 SOX11

Column: tlcr-13-12-3303-supplementary.pdf-10-Gene
Genes (22): ARTN CAPNS2 CDH12 COL11A1 DUSP9 FAT2 FOXD1 HOXB9 HOXC6 HOXD10 MMP13 NEFH NTRK2 S100A2 SCGB3A1 SLC24A2 SLC6A15 SOX21 TMEM40 UGT1A7 ULBP2 ZMAT4

Column: tlcr-13-12-3303-supplementary.pdf-11-Gene
Genes (18): ADCY2 C12orf56 CDHR1 COL4A6 FBN2 GBP6 HOXD13 IGSF11 LRP1B LYPD6 MUC12 MUC3A PAX9 SERPINB11 SHOX2 SPRR2A ST6GAL2 VSTM5
